Paper: PMC3305829
Source: Rummagene, which extracts columns of genes from supplementary tables. Genes are given as human symbols even where the study used another organism, and not in the table's order.

Column: nihms337953.nxml--Unnamed_0
Caption: the two replication study groups, we used the Cochran-Mantel-Haenszel test for the combined analysis (**Table 1**)  Association results of ten follow-up SNPs from the meta-analysis and of the PsV associated SNP rs702873Allele frequencies (ca/co)LocusSTXBP4/HLFRAD50REL/PUS10PTDSS1CCDC65A2BP1IL5RAMARCH1CCR6/FGFR1OPJAM2PAPOLG/REL
Genes (7): DRC2, IL5RA, JAM2, MARCHF1, PTDSS1, RAD50, RBFOX1
